Gene lists read by software from the paper's tables and supplementary files (Rummagene). Names were converted to human gene symbols, whatever the organism studied; row order is not kept.

Genes (36): B2M IL1B VIM PSAP SPP1 VEGFA ADAM28 FGB BMP15 RBP3 LAMB1 BST1 SEMA7A VCAN TIMP1 GDF2 TGFB2 UBA52 GZMB HMGB1 BMP10 TGFB3 ADAM17 TNC CGN IL7 FBN1 SHH COL4A6 CALM3 LAMB3 TNFSF10 TIMP2 EFNB1 CALM1 THBS1
Column: fgene-12-667382.nxml--Unnamed_4
Caption: the 84 DWEs selected. A collection of the most predictive edges is given in **Table 2**  Top five most predictive edges from XGBoost modelsENGITGA5EPHB4ITGB1TGFBR2BMPR2TNFRSF10BKIR2DL1ADCY7NOTCH1GP6CD44THBDITGA6PGRMC1IGF2RIL2RGPLXNC1SORT1PTPRACXCR1CD63F2RTBXA2RCAV1KCNQ1ACVR1IL1R2ITGA4TLR1ITGB6ITGAVPTCH1

Genes (33): PGRMC1 ENG F2R GP6 CXCR1 ACVR1 ITGA4 CD63 IL2RG KIR2DL1 KCNQ1 TNFRSF10B SORT1 TLR1 TBXA2R IL1R2 THBD TGFBR2 PTPRA NOTCH1 ITGA5 PTCH1 ITGB6 PLXNC1 CAV1 ITGB1 ADCY7 ITGAV IGF2R ITGA6 BMPR2 CD44 EPHB4
Column: fgene-12-667382.nxml--Unnamed_5

Paper: PMC8429851
